Paper: PMC6945778
Source: Rummagene, which extracts columns of genes from supplementary tables. Genes are given as human symbols even where the study used another organism, and not in the table's order.

Column: 13287_2019_Article_1531.nxml--Gene_symbol
Caption: Primer Bank (http://pga.mgh.harvard.edu/primerbank/index.html). The primers for qRT-PCR and eRNA expression are listed in Table **1**  List of primers used in qRT-PCR studiesCCL2CXCL10GAPDHIFIH1IFIT2IFITM1IFITM2IFITM3IFITM5IRF1NFKB1NFKB2RELB
Genes (13): CCL2, CXCL10, GAPDH, IFIH1, IFIT2, IFITM1, IFITM2, IFITM3, IFITM5, IRF1, NFKB1, NFKB2, RELB
